Paper: PMC7131892 (part 129 of 222)
Gene lists read by software from the paper's tables and supplementary files (Rummagene). Names were converted to human gene symbols, whatever the organism studied; row order is not kept.

Column: NIHMS1554664-supplement-Sup_DataSet_4.xlsx-GO_AD_AB-Unnamed_11
Genes (253): ABCA7, ABCB4, ABCC1, ACACB, ACE, ACSM3, ADA2, AGK, AKAP8L, ALS2, ANLN, AP2B1, AP2S1, APOC1, APOE, ARHGAP33, ASH1L, ASPM, ATP1A2, ATP2B4, ATP8B1, BAIAP3, BMP7, BRMS1L, C1QBP, CACNA2D2, CACNG3, CACNG4, CALCRL, CASP8, CASR, CAV1, CCDC88C, CCNT2, CD244, CD33, CD74, CD81, CDC42, CDIP1, CDIPT, CDKN1B, CHMP3, CHMP4B, CHPT1, CLEC16A, CLNS1A, CLU, COX10, CPEB3, CREBBP, CRTC1, CRY1, CRYAB, CTNS, CUL1, CUL7, CX3CL1, CYP46A1, CYTH3, DDX19A, DDX19B, DMC1, DMPK, DNM1L, DVL2, EDN1, EHD2, EIF2AK2, EIF4EBP2, EPHA2, EPHX2, ERCC2, EXOC1, F11, FCER1G, FGF10, FGFR3, FKBP1A, FKBP4, FKBP5, FOXC1, FUT6, GAR1, GBP1, GCFC2, GCM2, GDF15, GIPR, GLI2, GNAI3, GOLPH3, GOPC, GPATCH1, GRHL2, GTF2H1, HAVCR2, HDAC4, HDAC7, HEXB, HIF1A, HOXA11, HRH3, HSP90AA1, HSP90AB1, HSPA5, HSPB1, ICAM1, IFNA21, IFNA5, IK, IL10, IL12RB1, IL17RB, INTS2, ISL1, ITGAX, ITGB6, JCHAIN, KDM5A, KIF1B, KMT2C, KPNB1, LARS2, LHX5, LMO3, LRP4, LTF, LUC7L, LY86, M6PR, MAP4K5, MARK2, MATR3, MAZ, MLH1, MUL1, NCK2, NECTIN2, NEFH, NHERF1, NHERF2, NODAL, NOP14, NOP58, NPRL3, NR1H3, NSF, NTHL1, NUDCD3, NUFIP2, NUP50, NUP98, OGDH, OPN5, OPRK1, PAF1, PAFAH1B1, PAIP2, PALM, PAX2, PCBP4, PCNA, PFN1, PIAS1, PICALM, PKD1, PLEKHA1, POLD1, POLR2F, PRDM1, PRKACA, PRKAR2B, PRL, PRMT5, PRPF31, PSEN1, PSMC4, PTCD2, PTGES3, PTK2B, PTPRS, PYCARD, RAD18, RAD51, RBL1, RDH11, RELB, RHOA, RNF10, ROS1, SCARF1, SCIN, SDHA, SERPINE2, SETD1A, SH3YL1, SIRT1, SLC38A7, SLC7A8, SNX1, SNX9, SORL1, SOX8, SPAG9, SPARC, SPAST, SPHK2, SPI1, SPPL2A, SPRTN, SPTB, ST3GAL1, STAP1, STARD7, STX4, STXBP2, SUFU, TAF6, TAOK2, TBXA2R, TBXAS1, TEAD2, TERF2, TFAP2B, TFB1M, TFPI, TFRC, TGFB2, TIMM13, TNK2, TNPO3, TOE1, TOMM40, TP53BP1, TRAPPC6A, TRIB2, TRIB3, TRMT5, TRPM5, TRPM7, TTC19, TXK, UBA6, USP13, USP6, UXS1, VAMP3, VMP1, VPS26A, YWHAE, ZFYVE16, ZNF207

Column: NIHMS1554664-supplement-Sup_DataSet_4.xlsx-GO_AD_AB-Unnamed_12
Genes (276): ABCB4, ACAA1, ACE, ACHE, ADAM10, AKR1B1, ALDH1A2, ALDH3A1, AP1AR, AP3M2, AP4M1, APOA2, APOA4, APOC1, APOE, ARG2, ARL1, ASIC4, ATG2B, ATG5, ATP2C1, ATP6V0A1, ATP9A, AVP, BBC3, BCL3, BIN1, BMP7, BRD1, CACNA1G, CACNB1, CAMK2A, CAMKK1, CAMSAP3, CAMTA2, CASR, CCM2L, CCNH, CCR2, CD244, CD33, CD44, CD74, CDADC1, CDC27, CDC42, CELF1, CERK, CHMP3, CHRNA2, CHRNE, CIAPIN1, CIRBP, CLCA1, CLEC4M, CLTCL1, CLU, CNOT1, CNOT4, COX15, CRY2, CX3CL1, CYFIP2, CYP2J2, DHX33, DHX36, DKKL1, DMPK, DNAJC11, DNMT3B, DOC2A, DPEP1, DVL2, EDN1, EML1, EML2, ENO3, EPHA3, EPHA5, EPHX2, ERCC2, ERCC3, FASTKD4, FBXW7, FCER1G, FDFT1, FERMT1, FGFR2, FKBP4, FOXC1, FOXO3, FUS, FYN, GAPDH, GH2, GNAS, GNPTAB, GOLPH3, GPAM, GPRC5A, GRHL2, GSKIP, GTF2IRD1, GTPBP1, HDAC4, HEXB, HIF1A, HMGCS1, HRH2, IFNA5, IFNK, IGSF9, IL12RB2, IL1B, IL23A, IL7R, IMP4, INPP5A, INPP5D, INTS7, ISOC2, ITGA2B, ITGAD, JAK2, JARID2, KALRN, KDM3A, KDM5A, KLC3, KNG1, KPNB1, LGMN, LHX5, LILRB2, LIPC, LSM5, LTBP1, LUC7L, MAPKAPK2, MARK3, MARK4, MDFI, MDH1, ME2, MKS1, MMP2, MON2, MORC1, MPO, MPP2, MRTO4, MT3, MTSS2, MUL1, MYBL2, NAE1, NCAPD2, NDE1, NFKB1, NFKBIA, NMU, NR1H4, NSUN2, NUP107, OPRM1, PAIP2B, PAX2, PCNA, PFKFB2, PFN1, PGLYRP1, PGM2L1, PHF23, PHF7, PICALM, PKN2, PLEKHG6, POLA2, POLB, POLR2B, POLR3H, POU1F1, PPP1R15A, PPP5C, PRPF3, PSEN1, PTGES3, PTK2B, PTPN3, PTPRC, RAB21, RAB27B, RAD51, RAI1, RAPGEF2, RASGRF1, RBBP5, RC3H2, RDX, REEP1, REST, RHOA, RNF40, ROCK1, RORA, RPE65, RRAGD, SALL1, SARS1, SCN4A, SEMA3A, SERPINB3, SH3BP2, SIRT1, SIRT2, SIRT6, SKAP2, SLC15A3, SLC1A5, SLC25A3, SLC35D1, SLC38A7, SLFN11, SMARCD1, SMO, SMOC2, SNF8, SNU13, SNX1, SNX6, SORL1, SOX10, SOX8, SPAG5, SPAG9, SPAST, SPI1, SPO11, SRP9, SS18L2, STAG3, STK11, STMN4, STX1B, STX4, SYNE2, TAF12, TBC1D23, TCN1, TCOF1, TCP1, TGFBR3, TMEM161A, TMSB10, TNFAIP3, TNFRSF21, TNK2, TOE1, TOMM22, TP53BP1, TPR, TRIOBP, TSG101, TUBE1, UBE2I, UBE2K, UBE3D, UQCRC1, USE1, VAMP3, VMP1, VPS4A, VPS4B, XPR1, ZC3H3, ZMYND15

Column: NIHMS1554664-supplement-Sup_DataSet_4.xlsx-GO_AD_AB-Unnamed_13
Genes (274): AARS1, ABCA7, ACADVL, ACE, ADAM10, ADAMTS18, ADSS2, AGPAT3, AKAP8, AKAP8L, ALDH1A2, ALOX15, AP1M1, AP2B1, AP3M2, APOC1, APOC2, APOE, APP, ATF2, ATG5, ATP11B, ATP1A2, ATP5F1A, AURKA, AXL, BBC3, BCAM, BCL3, BFAR, BID, BIN1, BIN3, BRCA1, CACNA1S, CACNG4, CADPS2, CAMK1, CAPG, CAPZB, CASR, CCT6B, CD9, CDC42, CDH1, CDK2, CDKN2A, CHKB, CHMP2A, CHMP2B, CKB, CLCN1, CLEC16A, CLU, CNN2, COX15, CR1, CSH1, CX3CL1, CXCR4, CYP1B1, CYP27B1, DDX21, DDX41, DGKH, DHPS, DICER1, DKK3, DKK4, DPEP1, DVL2, DYRK3, EDN1, EEF1A2, EFTUD2, EGF, EGR1, EHD2, EHD3, EIF3L, EIF4B, EIF4E, EML1, ENTR1, EP300, EPHA1, ERBB3, ERCC3, ERP44, FARP2, FMO3, FSCN1, FUS, FUT2, FZD3, GHSR, GLG1, GNAI2, GOLGA5, GRHL2, GRIN2C, GTF2B, HDAC5, HNRNPC, HPGD, HRG, IFNB1, IFNK, IFT27, IL12B, IL12RB1, IL1A, IL1RAP, INPP5D, INTS7, INTS8, IREB2, ISL1, ITGA3, ITGAM, JCHAIN, KAT6A, KDM1A, KIF26A, KMT2A, KPNB1, L3MBTL2, LAMTOR4, LDLR, LILRB2, LILRB4, LIMK1, LIPC, LPA, LPCAT2, LTF, MACROH2A2, MAGI3, MAPK3, MARK4, MBD3, MCM7, MCOLN3, MGST1, MIEF1, MIOX, MNAT1, MOV10L1, MPP2, MRE11, MRNIP, MS4A3, MSH4, MTSS2, MUS81, MYOM2, NCK2, NDUFS1, NEDD4, NME3, NOP56, NR1H3, NR3C1, NSUN2, NT5C3A, NUP88, OBSL1, OPRK1, OXT, PAX7, PDGFB, PDHX, PDK2, PGA3, PGM2L1, PHACTR3, PIAS4, PKD2, PKP2, PLA2G7, PLEKHA1, PLG, PMAIP1, POLB, POLD1, POLR1G, POLR2E, POLR3A, PPARGC1A, PRIM1, PRKAR2B, PRKCQ, PROC, PRSS8, PSEN1, PTGS2, PUM1, PUM2, PYCARD, RAB21, RAB7A, RAB8B, RAD18, RANBP9, RAP2A, RASD1, RASGEF1B, RB1CC1, RHOA, RIN3, RLF, RNF4, RNF40, RNF43, RTN4, SAMM50, SCARA3, SCARB1, SCN4A, SELENOI, SEMA3C, SEMA5A, SETD1A, SEZ6, SH3BP1, SIRT1, SIRT4, SLC1A1, SLC1A5, SLC4A11, SNCA, SNRPB2, SORL1, SOX10, SPAG4, SPHK2, STAP1, STK4, STRA6, STX1B, STX4, STXBP6, SUPV3L1, SYNE2, TAB2, TANC1, TBX6, TBXAS1, TCF3, TCL1A, TGFB2, TGFBR3, TLL2, TOMM40, TOMM40L, TRAK2, TRIB2, TRIT1, TSPAN14, TUBA3D, TYMP, UAP1, VAMP3, VPS35, VPS4B, VRK3, WIPI1, WNT2, WNT5A, XRCC1, ZBTB32, ZCCHC8, ZFP36, ZNF706

Column: NIHMS1554664-supplement-Sup_DataSet_4.xlsx-GO_AD_AB-Unnamed_14
Genes (267): ABCB4, ABCC2, ABI3, ACTL6B, ADA2, AFDN, AFP, AKAP7, ALDH2, ALDH3A1, ALOX15, ANAPC5, ANK3, ANKFY1, AP1M1, AP4E1, AP4M1, APCS, APOBEC2, APOC1, APOC2, APOC4, APOE, APP, ARFGEF1, ATM, ATP1A2, ATP2C1, ATP2C2, ATP6V0A1, ATXN3, AURKA, AZGP1, B4GALT2, BAIAP3, BID, BMP7, BRCA1, C4BPA, CACNA1S, CACNA2D2, CAMK2A, CANX, CASR, CAV1, CAV2, CCR2, CCR7, CD46, CDK15, CDS1, CELSR3, CENPQ, CHD8, CHMP1A, CHMP2A, CIT, CLIP3, CLTA, CLU, CNIH3, CNOT1, CNOT6L, CNR1, COL11A1, CR1, CRKL, CRLF1, CRY2, CSNK1A1, CYB561, CYBA, CYP2C9, CYRIB, CYSTM1, DBH, DCTPP1, DDHD1, DDX19A, DESI1, DGKQ, DMPK, DMRT3, DNAJC25, DNM2, DRD4, DYDC2, DYRK3, EDN1, EIF4EBP2, ELAVL2, ENG, EP300, EPHA10, ERCC3, EXOSC6, FANCM, FBL, FBXW11, FGF1, FGF10, FGFR2, FGFRL1, FH, FYN, GCC2, GGCT, GPAM, GRIK5, GRIN3B, HAVCR1, HAVCR2, HCN2, HDAC10, HERC1, HHEX, HIPK2, HSP90AA1, HSPA4, HSPA5, IFNW1, IL12RB1, IL1B, IL24, IL2RB, INTS8, IP6K1, ITGA4, ITGAM, ITGAX, IZUMO1, JCHAIN, KCTD13, KIF1B, KITLG, KLRC2, KPNB1, LOXL3, LPIN2, LRPPRC, MACROH2A2, MAP3K4, MAPK1, MAPKAPK5, MAST4, MAVS, MBD2, MCM6, MDM2, MECOM, METTL1, MGST1, MMP2, MRC2, MSX2, MTREX, MXI1, MYBPC3, MYO16, NCK1, NCK2, NDE1, NDUFB4, NEDD4, NFYC, NHERF1, NME4, NOP53, NOP58, NR1H4, NRP2, NSF, NUP153, OPRL1, OXT, PAFAH1B1, PDGFRB, PHF20, PHF23, PICALM, PIK3R1, PIK3R2, PKD1, PKN2, PLA2G7, PLG, PLK1, PMM2, PODXL, POLD1, POLR3K, PPARG, PRKAR2B, PRPF3, PRPF4, PSEN1, PTN, PTPRC, PWP2, PYCARD, RAB10, RAB21, RAB29, RAB7A, RACGAP1, RBL1, RBP4, RERE, RHOA, ROCK1, RTEL1, RXFP1, SALL1, SAMD4A, SC5D, SCARA3, SCARF1, SDHA, SEMA5B, SEMA6A, SERINC1, SETD1A, SFSWAP, SLC14A2, SLC1A1, SLC52A3, SLC6A4, SLC9A1, SNAI2, SNU13, SNW1, SNX1, SORL1, SPAG9, SPI1, SPN, STAB1, STK4, SUMO1, SYMPK, TACR2, TFRC, THBS4, THRA, TJP1, TNK2, TRIM37, TRIP11, TRMT10C, TRPV4, TSG101, TSPO, TUBG2, UBE2D2, UNG, USF1, USP36, USP6, USP6NL, VNN1, VPS33A, WNT2, XRCC1, XRCC5, YWHAE, ZMPSTE24, ZNF296

Column: NIHMS1554664-supplement-Sup_DataSet_4.xlsx-GO_AD_AB-Unnamed_15
Genes (247): AASS, ACO2, ADGRF5, AKAP9, ALOX15, AOC3, APOA2, APOC2, APOE, ATF5, AXL, BIRC5, BLM, BTBD7, C15orf62, C4BPB, C9orf72, CACNA1I, CACNB1, CACNG4, CALCOCO1, CAMSAP3, CAPG, CAPN3, CASP2, CBX5, CCL21, CCNH, CCR2, CD36, CDC42, CDH1, CELF1, CHFR, CHKA, CHMP1A, CLCN6, COL25A1, CPEB3, CPOX, CRY1, CTDSPL2, CTLA4, CTPS1, CYBA, CYP2C8, DBH, DDX1, DGKZ, DHODH, DHX36, DICER1, DLG4, DNAH9, DNM2, DOP1A, DTNBP1, EDN1, EIF4B, EIF4E, EIF4G1, ELL3, ELN, EP300, EPB41L2, EPHB4, EPO, ERBIN, ERN1, F11R, FCER1G, FCSK, FKBP1A, FKBP6, FMO1, FSCN1, FZD3, GAPDH, GBP1, GBX2, GIT1, GNAI3, GNAS, GOPC, GTF2B, HDAC5, HGF, HMGCS1, HOXA5, HOXA7, HPCA, HRG, HSPA4, HSPA5, HYAL2, IFIH1, IFNE, IL21R, IMPDH1, ITGAD, ITGAM, ITGB6, KDM5A, KIF22, KL, KLHDC9, KLRK1, LARP1, LDLR, LILRB2, LRP2, LSM8, LTF, LY9, MAP1A, MAP3K20, MAP3K9, MAPK3, MAPK8IP1, MAPK8IP2, MARK2, MAST4, MDM2, MGST1, MON2, MPP2, MTMR2, MTMR3, MYB, MYF6, MYLK, NDUFS1, NECTIN2, NEFH, NHERF1, NIBAN2, NME5, NR1H4, NR2C1, NSFL1C, NT5C, NUP205, NUP43, OGDH, ORC2, OSBPL7, OVOL2, PAPLN, PAX8, PDCD6IP, PDGFRB, PGR, PHB1, PICALM, PIH1D1, PIK3C3, PLAU, PLAUR, PLCG2, POLB, POLR2L, POR, PRKCQ, PRL, PROM1, PRTFDC1, PTGS2, PTK2B, PTPA, PTPRS, RAB10, RAB11FIP4, RAB27B, RAB7A, RAD18, RANGAP1, RASIP1, RBM23, RBMS1, RBP5, RDX, RELN, RET, RETSAT, RGCC, RHOA, RIF1, RTN2, SDHA, SEMA4G, SERINC1, SERPINF1, SETD1A, SETD1B, SF3B5, SGMS2, SIRT1, SIRT2, SIRT6, SLC14A1, SLC7A11, SNAP23, SNF8, SNRNP40, SNRPD3, SORL1, SPR, SRGN, STAG3, STAT3, STRADB, STYK1, SUN2, TAB2, TACC3, TARBP1, TBC1D23, TCF3, TGFBR3, THRA, TIMM22, TNFRSF1B, TNFSF13B, TNK2, TOB1, TOMM34, TP53, TP53INP2, TP63, TREM2, TRIT1, TRMT10C, TSG101, UBASH3B, UBE3A, USF2, USP36, USP4, UTP6, VDAC3, VPS4A, WNT5A, XCL1, YBX3, YPEL3, YWHAE, ZMYND8

Column: NIHMS1554664-supplement-Sup_DataSet_4.xlsx-GO_AD_AB-Unnamed_16
Genes (253): ACOX3, ADCYAP1R1, ADGRF5, ADH4, AGPAT4, AIFM2, AIMP2, AKAP6, AKAP9, AKR1A1, AKR7A2, ALDH1A2, ALDH5A1, AMDHD2, ANO6, AP1B1, APC2, APEX1, APOBEC3A, APOE, APP, ARPC1B, ATF5, ATP1B3, ATP2B1, ATXN3, AXIN1, BAX, BCS1L, CACNA1A, CACNA1I, CACNG7, CALCOCO1, CALM2, CAPG, CASP3, CASP8, CBX4, CCL21, CDH13, CDHR2, CEP55, CHPT1, CHRNA2, CHRNA3, CLASP1, CLCA1, CLU, CNOT8, CPSF4, CR2, CRY1, CSK, CSNK1D, CTNNA1, CTSL, CXXC1, CYP1A1, DCTPP1, DDX19B, DDX20, DDX41, DNMT3L, DSC1, EDN1, EFNA4, EHD3, EIF3B, ENO1, EP300, ERBB3, ETFBKMT, EVI5, EXOC1, EXOSC6, FAM20A, FASN, FBXL2, FBXW7, FCER1G, FGFBP1, FGFR2, FLNC, FLOT2, GATA3, GFRA2, GHSR, GNA15, GORASP1, GOSR1, GPAM, GRHL2, GUCA1A, HAUS4, HDAC10, HDAC3, HDHD5, HES1, HIF1A, HOPX, HSP90AA1, HTRA2, IDH3B, IFNA10, IFNA8, IFT20, IGF1, IL27RA, IL6, ITGA8, ITGAM, JCHAIN, KAT8, KDR, KIF22, KRR1, LAMTOR4, LARP1, LATS1, LIMA1, LRCH4, LZTS1, MAPK3, MARK2, MCL1, MCM7, MGST1, MIEF1, MKS1, MRE11, MT3, MTAP, MUL1, MYF5, MYH10, MYO1A, NADK2, NALCN, NCK1, NDC80, NDUFA13, NME8, NOS1, NPAS1, NR1H4, NUBP1, NUCKS1, NUP50, OAS1, OPRK1, OTX1, OXTR, PASK, PAX2, PCNA, PDIA5, PER1, PGM2L1, PIGG, PIK3IP1, PIP, PITPNA, PKD1, PKP2, PLLP, PML, POLR2B, POLR3C, PPARGC1A, PPP5C, PRDM14, PRKCA, PRL, PRMT5, PRNP, PROCA1, PRPF8, PSEN1, PTCD2, PTN, PTPRS, PUM2, PYCARD, RAB10, RAB23, RAB3A, RAB6A, RAB7A, RBM24, RFX4, RGS2, RIPK1, RIPOR1, RNF14, RORA, RPA3, RTEL1, SAMD4B, SCARA3, SEC31B, SELENOS, SEMA5A, SERINC5, SERPINE2, SEZ6, SH2D2A, SIRT1, SNCA, SNRNP40, SNRPN, SNX33, SOS1, SPAG9, SRP9, SRSF6, SSH1, STARD3NL, STX1B, SUMO1, SUN2, TARBP1, TELO2, TESK2, TFAP2B, TFB1M, THBS1, TMEM259, TOLLIP, TP53, TP53BP1, TPR, TRIB2, TRIO, TRMT11, TRPM2, TSPO, TTBK2, TXK, U2AF2, UBE3D, ULK2, USP47, USP6, USP8, VPS4A, WDR76, WIPI1, WNT11, WNT5A, WWC1, ZFYVE16, ZMYND15, ZNF207

Column: NIHMS1554664-supplement-Sup_DataSet_4.xlsx-GO_AD_AB-Unnamed_17
Genes (237): AAAS, ADRB1, AFP, AGR2, AKAP5, AKAP6, ALDH8A1, AMOTL2, AMPD2, ANK1, AP1AR, APOA1, APOA2, APOC2, APOE, APP, AQP10, ARG2, ARHGEF5, ARID4A, ATF2, ATG16L1, ATP2A3, AURKA, AVP, AXIN1, B4GALT2, BAG1, BBS10, BLVRB, BMPR2, BRMS1L, CABP7, CACNA1I, CACNG1, CALR, CALU, CAMK2A, CAMK2B, CAMSAP3, CAPN1, CASP8, CBL, CBX5, CCR5, CD2AP, CD300A, CD74, CDC42, CDK6, CDKN2A, CERKL, CHAT, CHD5, CHMP2B, CLC, CLCA4, CLCN6, CLIC5, CLTC, CNOT7, CPEB3, CS, CSTF1, CTNNA1, CYP1A2, DDX19A, DGKQ, DHX36, DICER1, DMTN, DNM2, DPEP1, DPY30, DRD2, DZIP1, EIF4B, EIF4EBP3, EPB41L3, EPHA3, EPHB2, ERCC2, ERCC3, ERH, FERMT2, FOXC1, FURIN, FZD3, GALR3, GATB, GBP5, GLI2, GLI3, GMPPB, GNAS, GNAT1, GOLPH3, GSKIP, GTPBP1, HDAC3, HIKESHI, HIPK2, HMGA2, HTR2B, ICAM1, ID2, IDE, IFNA7, IFNB1, IFT20, IKBKB, IL10RA, IRF4, ISL1, ITGAM, ITGB1, JADE1, KAT5, KCNK2, KCNN4, KDR, LACTB, LARP4, LEPROT, LIMA1, MACROH2A1, MADD, MAPK8IP2, MAST2, MBD2, MEN1, MIOX, MYBL2, MYL2, MYOC, NCAPH2, NDUFB2, NDUFB4, NFE2L2, NFYC, NLE1, NME5, NOSIP, NPC1, NSFL1C, NT5E, NT5M, OGDH, OXCT1, OXT, P2RX4, PDCD6IP, PGA3, PGM1, PIAS2, PKD1, PLA2G4B, POLD3, POR, POU2F2, PPP1R13L, PPP2R5B, PPP5C, PRDM14, PRKACA, PROX1, PRPF4, PTGS2, PTK2B, PTPN14, PTPRC, PURA, PYCARD, RAB27A, RAB7A, RAD18, RANGRF, RDH10, RFTN1, RGS4, RHOA, RIPK2, RNF14, RNF146, RPA2, RRAGA, RRP12, RRP9, SAR1A, SCAMP1, SCN1B, SERPINE2, SF3B3, SIRT1, SIRT7, SKOR2, SLC3A2, SMARCD2, SMO, SNAP29, SNX18, SOS1, SRP54, ST3GAL1, STAT1, STX4, STXBP2, TAOK2, TARDBP, TBX5, TCF15, TCF3, TCN1, TGFBR3, THBS1, THUMPD1, TIMP4, TNK2, TP53, TRAK2, TRIM14, TRIOBP, TSC22D4, TUBG2, U2AF2, UFL1, USP6NL, VAMP3, VPS35, VPS37B, VRK1, WNK1, WNT5A, WNT8A, XRCC6, YBX1, ZC3H14

Column: NIHMS1554664-supplement-Sup_DataSet_4.xlsx-GO_AD_AB-Unnamed_18
Genes (226): ABCC2, ABHD12, ACBD3, ACTR2, ADAM10, ADAM17, ADAM8, AIFM2, AKR1C3, AKR1D1, ALDH6A1, ANKRD1, ANKRD54, AP4E1, AP4S1, APOA1, APOA2, APOC1, APOC2, APOC4, APOE, ARL5A, ATG2A, ATP2B4, ATP2C2, ATP8B1, AURKB, AVP, BATF, BIRC5, BMP7, BMPR1A, BRCA1, C1R, CACNG7, CALM3, CAMTA2, CAV1, CCNT2, CD34, CDA, CDHR3, CDK13, CDK5R1, CENPQ, CEP55, CEP68, CHD4, CHD8, CHMP4B, CHMP5, CHMP6, CLC, CLNS1A, CLTCL1, CPSF4, CSNK2A1, CTSA, CTSK, CXCR1, CYP2C19, DCLRE1B, DCN, DHX58, DHX8, DLG2, DLG5, DLX2, DMAC2, DNAH5, DNAJA2, DNM2, DNMT3A, DNMT3B, DOC2A, ECRG4, EDN1, EIF3A, ELP1, ENO1, EP300, EPB41L1, ESR1, EVI5, EXOC1, FABP3, FOXO3, FOXP1, FYN, GAB2, GABRA1, GATA6, GCG, GDF9, GHR, GOPC, GRIK5, GRIN2C, HAX1, HDAC2, HHAT, HOMER2, HRH4, ICAM1, IFNA14, IFNA21, IL10, IL23A, IL7, IL7R, INCA1, INPP5D, ISL1, ITGAV, ITGB1, ITGB5, KARS1, KCNJ2, KHSRP, KIF9, KPNA2, LEPR, LILRB2, LIMA1, LRP2, LTBP4, LYN, MAPT, MGLL, MIS18A, MOB1A, MOCS3, MOK, MPI, MPP2, MRPS35, MVB12A, MYB, MYOC, NANOS1, NAPA, NBN, NCK2, NCOA6, NLRP2, NME1, NME3, NME8, NODAL, NPHS2, NRG1, NSUN2, NTSR1, NUMBL, OPRK1, OTUB2, PARK7, PDCD10, PDPN, PHACTR4, PHF13, PICALM, PIK3R2, PINK1, PKD2, PKP2, PLD1, PREX2, PROX1, PSEN1, PTPN6, PURA, RAB5B, RAB8B, RANBP2, REG3G, RHOA, RNF40, ROCK1, RPE65, RPL26, RPL5, RREB1, RTN4, SCARF1, SDC4, SDHA, SERINC2, SERPINE2, SIRT1, SIRT6, SLC24A1, SLC3A1, SMCR8, SNAI2, SNCA, SOX4, STK11, SYNE2, TBCCD1, TECR, TFRC, TGFB2, THBS1, TOMM70, TP53INP2, TSG101, TXNL4B, UBE2D2, UBTF, UCHL5, UFD1, UHMK1, USF1, UTP25, UXS1, VASP, VEGFA, VIM, VPS33A, VTI1B, WDR82, XRCC1, XRCC5, YAF2, YWHAE

Column: NIHMS1554664-supplement-Sup_DataSet_4.xlsx-GO_AD_AB-Unnamed_19
Genes (224): AAAS, ADAT1, ADGRE2, AJUBA, AKR1C2, AKT3, ALDH1A2, ALKBH5, ANK3, ANKRD54, AP1G1, AP2M1, APBB3, APH1A, APOA2, APOE, APP, ARFRP1, ARHGEF2, ARL5B, ARSA, ASH1L, ATP8B1, AURKC, AXL, BCL3, BIN1, BIRC5, BPI, BUD23, CACNG1, CACNG4, CAV1, CBLB, CBX1, CCL28, CCNT2, CCR1, CD2AP, CD44, CDC42, CENPM, CHMP7, CKS2, CLASRP, CLU, COL11A1, COL9A3, COQ8B, COQ9, CPEB1, CPVL, CROCC, CRY2, CRYAB, CTDP1, CTSH, CUL3, CYP2S1, CYP46A1, DDB2, DHODH, DHX15, DISP1, DNTTIP1, DROSHA, DSP, DYNLL1, EDNRB, ELOVL5, EPHA2, EPHA4, EPHB2, ERH, ERRFI1, FCER1G, FCRL3, FGF2, FOXO3, GFAP, GGA1, GH1, GJB6, GLG1, GNAI3, GNB1, GNB5, GPSM2, GZMA, HAO1, HEATR1, HELLS, HEYL, HGF, HNRNPA2B1, HOOK2, HPX, HSPH1, HTR2A, IFI16, IFNA17, IFNW1, IL12B, IL20RB, IL23R, ISL1, ITCH, ITGAV, ITGAX, IWS1, KAT6A, KCNG1, KIF3B, KITLG, KMT2C, KMT2D, LDLR, LETMD1, LGALS16, LHFPL2, LRP2, LSS, LTF, MACROH2A1, MAN2B2, MAP3K4, MAPDA, MAPK14, MAST2, MCM6, MEF2A, MOCS1, MPHOSPH8, MRPS24, MTMR4, MVP, MYOG, NECTIN2, NFKBIE, NME4, NNT, NOD2, NOS1, NOTCH1, NPTN, NR1H4, NRP2, NSMCE2, NSUN2, NUP62, NUP93, OAS1, P2RX1, PAWR, PFN1, PGR, PIAS2, PIGS, PKD2L1, PKP2, PMPCB, PSMC3, PSME4, PSTPIP1, PTPN6, PUM2, PVR, RAB10, RAB21, RAB35, RAB38, RAB7A, RABEP1, RALB, RBBP5, RBM14, RNF126, RNF31, RNMT, RPS2, RYR2, SART3, SCN1B, SCN2A, SEC24B, SEPTIN4, SERPINF2, SGIP1, SLC6A19, SMAD4, SMO, SNAI2, SNAP23, SNCB, SNPH, SPIRE2, SQSTM1, ST6GAL1, STAP1, STAU2, STX12, STXBP4, SYK, TCF21, TEN1, TMEM135, TRIB3, TRIM32, TRIP11, TSG101, TXK, TXNL4A, UAP1L1, USF1, VANGL2, VPS35, WDR62, WNT5A, WNT9B, WWTR1, XRCC6, YBX1, YWHAE, ZIC2

Column: NIHMS1554664-supplement-Sup_DataSet_4.xlsx-GO_AD_AB-Unnamed_20
Genes (210): ACP3, ACSL3, ACTL6B, AKAP9, ALDH3B2, ALDOA, ANO2, AP1B1, AP2S1, AP3B2, AP4M1, ARHGAP31, ARHGEF5, ASIC2, ATCAY, ATP11B, ATP6V0A1, AURKC, AVP, B4GALT2, BAMBI, BAX, BMP4, BRAF, C1QTNF1, CACNA1A, CALCOCO1, CALCRL, CAMK1, CASP8, CAV1, CBX3, CBX5, CCR2, CCR5, CD300A, CDK5RAP1, CDKN1B, CDX2, CFL1, CHORDC1, CLTCL1, CNN2, COG4, COG7, CTSS, CXCL13, CYLD, CYP4F2, DECR1, DHRS4, DLL4, DMC1, DMPK, DOCK7, DYNLL1, EDN1, EIF3B, EIF4EBP3, ELAVL1, EPHA5, EPO, ERCC2, FASN, FBXO7, FCF1, FGFR2, FKBP1A, FLRT3, FOSB, FOXO3, FUOM, GABBR2, GDF3, GFPT1, GLYR1, GPATCH1, HMG20A, HPCA, HSP90AA1, HSPA5, ICAM1, ID1, IFNA4, IFNA5, IFNE, IL12B, IL33, IMPDH1, IRAK3, ITGAM, ITGB2, KAT8, KCNK10, KDM3A, KIAA1586, KPNB1, KRT1, LATS1, LGALS9, LIFR, LIMCH1, LMAN1, LMAN2, MAP3K4, MAP4, MAP4K5, MARK2, MDM2, ME2, METTL2A, MFF, MTSS2, MYCN, MYO15A, NDUFB2, NDUFC1, NEDD4, NEFH, NLK, NMU, NOTCH1, NPRL3, NR1H3, NR4A3, NUDT21, NUP62, OAS3, OXA1L, P2RX1, PANX1, PDE4D, PGS1, PHLDA3, PICK1, PIK3R3, PIN1, PITX2, PKD2, PMP22, PODXL, POLK, PRL, PRPF19, PSEN1, PTK2B, PTPN11, PTPRN, PXN, PYCARD, RAB7A, RAN, RANGAP1, RHOA, RLF, RORA, SALL1, SCARB1, SDHB, SEC63, SEPTIN12, SERINC4, SETMAR, SHANK1, SIRT1, SLAMF1, SLAMF6, SLC52A1, SLC6A20, SLC7A14, SLN, SMARCA2, SMARCD1, SMO, SORL1, SPDL1, SRF, SRSF6, STBD1, STX4, SULT2A1, TANC1, TARBP1, TBX5, TCF3, THY1, TNFRSF13B, TOMM40L, TONSL, TRAP1, TRIM23, TRIM32, TRMT11, TYR, UPP1, VPS37A, VRK2, VTI1B, WAPL, WDPCP, WIPI1, WNT5A, WWTR1, XAB2, XCL1, XPNPEP1, ZFP36, ZMAT2, ZRANB3, ZW10

Column: NIHMS1554664-supplement-Sup_DataSet_4.xlsx-GO_AD_AB-Unnamed_21
Genes (209): ABAT, ABR, ACTA2, ADCYAP1, AIMP2, AJUBA, AKAP9, ALDH1L2, AMPD3, AP4M1, AP4S1, APOBEC3H, APOC2, APP, ARF4, ARFRP1, ASIC1, ATG101, AURKA, AZGP1, B4GALT6, BIRC5, BMP4, C1QTNF1, CACNA1B, CACNA1S, CACNB1, CACNG8, CALCA, CAMK2B, CASP8, CBL, CBX4, CCDC62, CCL19, CD74, CDC42, CENPC, CHMP4B, CLIP3, CLSTN1, CNN2, CNN3, CNTLN, CNTNAP1, COASY, CXCL13, CYP4F12, CYRIB, DCT, DDX1, DLD, DLL1, DLST, DMC1, DNAJC10, DNAJC3, DOC2A, DPEP1, DROSHA, DYDC1, DYNC1LI2, EDN1, EGF, EGR1, ELAVL2, EPHA1, EPHA2, EPHA7, ESR1, FCER1G, FCN1, FGFR4, FOXC1, FOXO3, FOXRED1, GAB2, GABRB2, GCDH, GFI1, GNA11, GNAT1, GNB4, GPR149, GPR87, HACD3, HAL, HDAC5, HDAC9, HIF1A, HSF2, HSP90AA1, HSP90AB1, HSPA2, HSPB1, ICAM1, IDE, IFNA10, IFNK, IGFBP2, IL12RB1, IL1R1, IL1R2, ITGAM, KBTBD4, KCNAB2, KCNK2, KIF1B, KPNA2, KRT18, LPCAT2, LRP4, LSM6, LYN, MAGI2, MBOAT7, MCF2L2, MDM2, MKKS, MSR1, MUL1, MYH7, NAPA, NDC1, NEK4, NETO1, NFKBIA, NHERF2, NOAZFP, NOD2, NOTCH2, NPHP4, NSF, NSFL1C, NUPR1, PAPOLA, PARP11, PCNA, PHACTR1, PHB1, PHF23, PIAS1, PIK3CA, PIN1, PLEC, PNP, POLK, PRDM6, PRKACA, PRPF31, PTK2B, PTPRC, PUM1, RAB23, RAB33B, RAB7A, RAE1, RANGAP1, RBBP5, RDH13, RET, RHOA, RNF126, RNF14, RNF185, RNF212, RNF8, ROCK1, SALL1, SERINC5, SHANK2, SIRT1, SIRT6, SLC11A1, SLC44A2, SMAD3, SMO, SNAI1, SNF8, SPTB, SREBF2, SRRT, STAG1, STAT2, STAT6, STRADB, STX4, SULT1E1, SUMO1, SYK, TAB2, TARDBP, TGFBR3, THRB, THUMPD1, TLR3, TNC, TRAF5, TRMT6, TSG101, TTBK2, TUBB1, UBE2M, UBQLN1, UTP20, VAV3, WFIKKN1, XAB2, YWHAB

Column: NIHMS1554664-supplement-Sup_DataSet_4.xlsx-GO_AD_AB-Unnamed_22
Genes (205): AARS1, ACO1, ACTR2, AKR1B1, AKR7A2, ALDH2, ALDH9A1, ANO6, AP2S1, APC2, APPBP2, ASCC2, ATF2, AURKA, BECN1, BMP4, BNIP3, CACNA1B, CATSPERB, CBLL1, CCL22, CD209, CD34, CD74, CDH3, CEP57, CERS2, CHCHD3, CHD8, CHRNA3, CIT, COLEC12, COX6A1, CPEB3, CRLS1, CTNNA1, CTSB, CYB5A, CYP4A11, DDB2, DDX20, DERL1, DMRT3, DRD2, DUS4L, EDN2, EFL1, EIF2AK2, EPO, EPS15, ESR1, FAF1, FAIM2, FCER1G, FGF18, FKBP1A, FKBP6, FLNC, GATA3, GBX2, GHR, GLI2, GNAQ, HACD3, HAUS4, HDAC3, HDAC4, HEY2, HSP90AA1, IARS2, ICAM1, ID2, IFNA7, IL13, IL1B, IL33R, IPO5, IQGAP1, IRAK3, ITGAM, ITGB1, JAK2, JAML, KAT8, KCNAB2, KDM3B, KDM4B, KIF18B, KMT2A, KRT6A, LMO3, LTBP4, LYN, MAP2K3, MAP3K20, MAPK1, MKNK2, MPHOSPH10, MT3, MTSS2, MUL1, MYBBP1A, MYLK, NCAPD3, NCK1, NDFIP2, NEFH, NEFM, NEK6, NFKB2, NHLH2, NLK, NME5, NOL3, NR1H3, NT5M, NUMB, NUP155, P2RX1, P2RX3, P2RX4, PCDH15, PCNA, PDCD6IP, PDE4D, PHF12, PICALM, PIK3CD, PIK3R2, PKN2, PLA2G2D, PMPCB, PPID, PRDX1, PRPF8, PTK2B, PTPN23, PTPN3, PYCARD, RAB3A, RAB6A, RAC1, RAG1, RANBP2, RAPSN, RC3H1, RELB, RGP1, RHOBTB1, ROCK1, RPA2, RPS27L, RRAGC, RRAGD, RRM2B, RTF1, SCN2B, SCNN1A, SEC23B, SEMA4F, SERPINF2, SFRP1, SIRT1, SLC25A24, SLC25A32, SLC27A1, SLC39A10, SLC3A2, SLC44A1, SLC8B1, SMARCA2, SMO, SNRPA, SOCS5, SOX9, SPAG4, SPARC, SPI1, SRF, SRL, STAT3, SUMO2, TBX6, TEAD2, TGFB2, TINF2, TP53, TPR, TRAK2, TRAPPC3, TREML1, TRIM32, UBR5, UFL1, UHRF2, USP6, VPS28, VPS35L, WDR1, WDR5, XPR1, XYLT2, YAP1, ZNF346, ZNF639

Column: NIHMS1554664-supplement-Sup_DataSet_4.xlsx-GO_AD_AB-Unnamed_23
Genes (199): ABAT, ACACB, ADAM30, ADNP, AFDN, AKT3, ALOX15, AMH, ANAPC4, API5, APOBEC3G, APP, ASPH, ASPM, ATG14, AURKA, AXL, BCL2, BCL3, BLVRA, CACNA1A, CACNA1C, CALM1, CALR, CANX, CBLC, CD33, CD55, CDC5L, CEBPB, CHD4, CHMP4B, CHPF, CNGB1, CPEB2, CPNE3, CPS1, CSK, CTNNA2, CYP2B6, DAB2IP, DDB2, DGUOK, DHX40, DLAT, DLX1, DNAL4, DNMT1, DRD5, DSP, EIF4E, ELP1, ERN2, ERP29, ESR1, F7, FGD4, FGF12, FGFR2, GAK, GATA4, GBP1, GEMIN5, GET4, GNB1, GPAM, GRIK5, GRM2, HDAC4, HGF, HIRA, HSPA5, HSPA6, HSPB1, HSPH1, IFIH1, IFNA14, IGF2, IL18R1, ING1, ISL1, ITGAV, KALRN, KCNAB1, KDM2B, KMT2B, KPNB1, LATS1, LPIN3, LPL, LTBP3, MAD2L2, MAP3K20, MAPRE1, MCL1, MCOLN1, MGRN1, MIEF2, MT3, MUC1, MYB, NDUFC1, NEIL1, NEK6, NETO1, NEUROG3, NGDN, NHERF1, NME7, NOAZFP, NOTCH1, NRIP1, PARK7, PCSK9, PITPNM3, PKD2, PPIE, PPP2R5A, PRKAA1, PRKD1, PRMT5, PRR12, PSEN1, PSMC5, PSME1, PTCD2, PTEN, PTPN11, PUS7, RAB21, RAB7A, RASGRF1, RGS14, RGS2, RHOC, RNASET2, RNF212B, RPA2, RPH3A, SART1, SCRIB, SEMA3C, SERINC2, SERPINE2, SEZ6, SHTN1, SIRT1, SIRT2, SIRT4, SLC6A4, SMARCA4, SMARCE1, SMO, SNCA, SNW1, SOD1, SOX5, SOX9, SPTB, STAP1, STAT5A, STX4, SUFU, SUN1, TAF6, TBPL1, TBX6, TEX14, THRA, THRAP3, TIMM22, TLR3, TMC2, TNPO3, TOM1L1, TPI1, TRAF1, TRAF5, TREM2, TRIM17, TRIM6, TRIM63, TRMT11, TRPM7, TSG101, TSPO, TUBB4A, TYRO3, VAMP3, VAMP4, VANGL2, VCAM1, VPS37C, VPS4B, WLS, WTIP, ZC3H15, ZEB2, ZNF638

Column: NIHMS1554664-supplement-Sup_DataSet_4.xlsx-GO_AD_AB-Unnamed_24
Genes (196): ABL2, ADD1, AHRR, AK3, AKR1C1, AKT1, ALDH4A1, ALKBH5, AMPD3, ANK3, AP2A2, AP3B2, AP3D1, APEX1, APOBEC3C, ARL1, ASIC2, ASPN, ASS1, ATP1A2, ATP2B1, BIRC2, BIRC5, CACNA1A, CACNA2D4, CACNG2, CACNG8, CALM2, CAMK2B, CASP3, CASR, CAV1, CCDC6, CCN1, CD55, CDKL1, CDKN2A, CDKN3, CERS2, CFL1, CHD1, CHRNB4, CIT, COL9A3, COX7A2, CPEB3, CR1, CRIPT, CTCFL, CTHRC1, CX3CR1, CXCR2, CYBA, CYP2F1, DAAM2, DAOA, DDX21, DHX36, DMRTA2, ECRG4, EIF2AK4, EIF4E, EML1, EMX1, EPHA10, EPHA2, EPS8, ERC1, ERLEC1, ERN1, FH, FIBP, FKBP6, FKBP7, FOXC1, GALR1, GANAB, GAR1, GGA2, GLRX2, GP1BA, GPD2, GPSM2, GRN, GTF2H1, HIF1A, HIKESHI, HIPK2, HPX, HSP90AA1, HYAL2, IFNA17, IMMT, IPO5, KCNJ3, KIF17, KIFBP, KLC3, KLF2, LEPR, LFNG, LGALS9, LGI4, LIMA1, LIMD1, LRFN1, LRRD1, LTBP4, MACROH2A2, MAP3K7, MBD2, MDM2, MED1, MEF2A, MEFV, METTL22, MICALL1, MMP13, MNAT1, MT3, MTA1, MTOR, MUL1, MYLK2, MYOD1, N4BP1, NAGPA, NCK2, NDEL1, NECAB3, NEK9, NSF, NT5C1A, NUFIP1, NUP88, OSM, OXTR, PARN, PAX8, PDAP1, PDCD6IP, PEMT, PIAS1, PLN, PPARGC1A, PPM1A, PPP1R3C, PRKN, PRTFDC1, PTGR1, PTK7, RAB29, RAB7A, RAB8B, RACGAP1, RARB, RGS4, RHOA, RPA2, SART3, SASH1, SEMA7A, SERPINF2, SH3GLB1, SLC6A19, SLC9A1, SLK, SNAP23, SNCA, SNRPE, SPO11, SPTB, SREBF2, STX1A, SUDS3, SYNPO, TAB2, THRA, TNFSF18, TP53, TRIM37, TRNT1, TRPM4, TRPM5, TRPM7, TUBA1B, TUBA3D, TYRO3, UBE2D2, UBE2Q1, ULK3, UTP3, VDAC3, VRK1, WBP11, ZFPM1

Column: NIHMS1554664-supplement-Sup_DataSet_4.xlsx-GO_AD_AB-Unnamed_25
Genes (186): ABCC2, ACAD10, ACO2, ADAM10, ADIPOQ, ADNP, ADRA1A, AGO2, AKAP9, AKR1C3, AP2A1, AP3B2, APCDD1, ASIC1, ATG5, ATP6V0A1, AVPR1A, BBS4, BCAR1, BCKDK, BIN3, BUD23, CACNA1B, CACNA1C, CACNA1I, CASP2, CATSPER3, CAV3, CCL21, CCM2L, CD14, CD36, CDYL2, CEPT1, CHD5, CHKB, CHMP6, CHORDC1, CIT, CLASP1, CLTA, CNTLN, COX6A1, CR1, CSF3R, CTNNA2, CYP2A13, DCLK1, DCLRE1C, DCTN6, DEAF1, DGKQ, DLG5, DNMT1, DNMT3A, DOP1A, ENAH, EP300, EPHB4, ERBB3, EXOSC7, EZH1, FAM76B, FERMT1, FERMT2, FGF10, FGFBP3, FKBP1B, FOXP2, FSD1, GAS6, GOSR2, GSN, GSTO2, GSTP1, HDAC9, HPCA, HRH2, HSP90AA1, HSP90AB1, HSPB8, ICAM1, IFNA4, IFNG, IK, IL13, INPP5K, IRF3, ITGA1, ITGAM, KCNK1, KIF26A, KIF5B, KMT5B, LAMP3, LIF, LMCD1, MAP3K1, MAPK8IP1, MAPT, MARCHF5, MAST3, MBIP, MCL1, METTL4, MRE11, MTMR3, MYH11, NDUFB4, NEK6, NETO2, NF2, NHERF4, NNT, NOTCH1, NRIP1, NT5C3A, NUP62, OAS3, OPRK1, OSGEP, P2RX7, PDHA2, PGR, PHACTR4, PICALM, PIK3R1, PML, POLR1A, PRKCQ, PTAFR, PTPN23, PUM2, RAB17, RAP2A, RAPSN, RBM22, RERE, ROPN1, RPS5, SAR1A, SEC61A1, SERINC4, SERPINA1, SIRT1, SIRT6, SKI, SLC34A1, SLC3A2, SLF2, SLIT2, SMARCA4, SNAI2, SNAP25, SNX17, SPN, STAU1, STK4, TARDBP, TMEM38A, TP53, TPBG, TREM2, TRIOBP, TRIP11, TSHR, TSPAN14, TUBD1, TUBGCP6, UBE2G1, UBE2I, USF1, USP5, VAX1, VPS18, VPS35, WDR1, WDR36, WDR45B, WNT5A, WWC1, XRN2, YKT6, YWHAE, ZMYND8, ZP3

Column: NIHMS1554664-supplement-Sup_DataSet_4.xlsx-GO_AD_AB-Unnamed_26
Genes (182): ABCC2, ACADL, ACLY, ACSM2B, ACTN4, ADNP, AGXT2, AK4, AKR1B10, AKR1D1, ALDH5A1, ALDH7A1, AMD1, ANO8, AP1B1, ARHGEF28, ARID1B, ARL2BP, ARPC3, ATG12, ATP7B, AVP, BMP10, BMP7, BPTF, CACNA2D4, CANX, CATSPER3, CCR2, CD2AP, CD34, CD44, CDADC1, CDC42, CDK20, CDK9, CENPC, CEP83, CERK, CFD, CHMP2A, CHMP4A, CIITA, CLIP2, CSNK1A1, CTNNB1, CYBA, CYP2A7, DAPK2, DCBLD2, DMC1, DNM2, DRD2, DRD5, DTL, DYDC2, ECE1, ERC1, ERCC2, ERLEC1, FAF2, FBXO4, FERMT2, FGFR2, FKBP1A, FOXA1, FSCN1, FUS, GAPDH, GCLM, GDF7, GHSR, GPR75, GTF3C1, HCAR2, HDAC1, HDAC9, HES1, HIPK3, HMGB1, HPS4, HSP90AB1, IDH3B, IFNB1, IGSF9, IMP4, INO80, ITCH, ITGB1, ITPR2, JADE1, KLC3, KLHL1, KPNA2, KPNB1, LAMTOR2, LEPROTL1, LPAR2, LPIN1, LRP4, LRRK2, MACROH2A1, MAPK3, MAPKAPK2, MBD3, MINK1, MRAP2, MRPS34, MSH4, MTMR2, MTMR3, MTOR, MYO18B, NBN, NCALD, NDUFS7, NEIL2, NF1, NGEF, NKX6-2, NUP62, OR56A1, P2RX1, PARP1, PDGFD, PFKP, PIN1, PLEKHA1, POLK, PPIE, PREPL, PRKACA, PRKCI, PRKN, PSEN1, PTEN, PTK2B, PTPN3, RAB34, RAP2A, RASA1, RASSF1, RBX1, RHOA, SCIMP, SCN2A, SCN3A, SCN5A, SEMA3D, SERBP1, SETD1A, SF3B2, SIRT1, SLC11A2, SLC8A3, SMAD7, SMO, SNF8, SOS2, STARD7, STAU1, STYXL1, TAB1, TBX2, TIAM1, TLR9, TMEM33, TP53BP1, TRAF2, TRMT2A, TSPAN2, TTC8, TXK, USP4, VAC14, VPS4A, WWC2, WWP2, YBX1, YIPF2, YTHDC1, ZNF830

Column: NIHMS1554664-supplement-Sup_DataSet_4.xlsx-GO_AD_AB-Unnamed_27
Genes (172): ACOD1, ADAM10, ADH4, ADRA1A, AGA, ALDH1A3, APOBEC2, APOC2, APP, ARHGAP45, AUP1, AURKC, BCAR1, BICD2, BMP7, CABIN1, CACNA1C, CACNA1D, CALM2, CASP1, CBFB, CBX2, CCRL2, CCSER2, CCT5, CD2AP, CDK5R1, CDKN1B, CHMP1B, CHMP2A, CHMP2B, CHPF2, CNR2, COG4, COPZ1, COX7A2L, CSNK2A2, CTCF, CYP2A6, CYSTM1, DBH, DDX1, DENND3, DHX29, DHX32, DHX36, DLG5, DMC1, DMPK, DNAJA1, EDN2, EFNA4, EHD4, ERBIN, ERCC3, EXOC2, FGFR2, FOXJ1, FSCN1, GABRB3, GCLM, GINS1, GPD2, GRID2, HCN4, HRH2, HYAL2, ID2, IL12B, ITGB5, KCNQ2, KIF1C, KRT18, LGMN, LILRB2, LIMS2, LLGL1, LRP2, LRRFIP1, MAP2K3, MAPK8IP1, MARCHF5, MAVS, MCOLN1, MIEF1, MIF, MMP14, MOCS2, MOCS3, MOV10L1, MTIF2, MYO1B, NAV3, NFE2L3, NFKBIA, NIBAN2, NQO1, NRG1, NUBP1, NUP107, P2RX4, P2RY13, PAG1, PDGFRA, PECR, PIAS2, PIAS4, PIK3CD, PINK1, PITX2, PNPLA3, POU2F3, PPM1A, PPP1R15A, PRCP, PRKCZ, PRNP, PTEN, PTGS2, PTPRO, PYHIN1, RAB11FIP4, RABL2B, RACGAP1, RANGAP1, RARA, RASAL2, RIOK2, RNF4, RNF40, RORA, RPA2, RPLP0, RRAS, RTF1, S100A13, SAV1, SDC4, SFRP1, SHC3, SHLD2, SIRT2, SKI, SKOR2, SLC44A5, SLC4A10, SLU7, SPR, STUB1, SUCLA2, SYNE2, SYNGR1, TERT, TGFB1, TRAPPC8, TREM1, TRERF1, TRIB3, TRMU, TRPA1, TSG101, TWIST1, UHRF2, USF1, USP8, UTP23, VPS35, VPS4A, WASHC2A, WDR77, ZNF541, ZPR1
